Paper: PMC10104878 (part 67 of 99)
Source: Rummagene, which extracts columns of genes from supplementary tables. Genes are given as human symbols even where the study used another organism, and not in the table's order.

Column: 41419_2023_5788_MOESM3_ESM.txt--Unnamed_410
Caption: on five independent GBM expression datasets for all the human TFs [33] (Supplementary Table **S2**)  Supplementary Table S2
Genes (276): TRMT61B BEGAIN ARHGDIA NMI CCL18 CDKN2A FASN MFN1 ING2 CREB1 TLR2 DENND3 TTC9C LPGAT1 ALPI P2RX6 UTF1 IQCC EPOR USP37 TESPA1 GTPBP1 TSNARE1 HDGFL3 ZNF408 ABCC6 SLC37A4 PRPF4 CD151 ZBTB32 AVIL CYP4X1 FUBP3 SIRT1 GFI1 KEL RHO MAPK11 AKAP6 MAP7D1 CD37 PDLIM2 OPN4 SLC25A47 SRRM4 ZNF34 RANBP17 TPP1 OR5I1 TMEM97 ALDOB IKZF5 HSPB3 SPCS1 SLC7A4 BEX1 RAB40C PPP1R3F DPM1 SNAP91 PHLDB1 WASHC4 LRRC4C RLBP1 FOXA2 HCRTR2 CYP11B2 NEU3 RAP2A SCAI NONO SPTBN2 ABCC3 GALNT1 G3BP1 NEU2 CASP5 SLC6A20 DPPA2 PADI4 BMP3 KRT73 GRAP PEX3 IL36G SFTPB RHAG RETN GRM4 XPOT SYCP1 MRTFB UBA2 EIPR1 TECPR2 LYSET ITGA4 SERTAD1 BPIFB6 GTSF1L COL21A1 CEP44 THOC6 ARNT DET1 BST1 EHD4 OR11A1 CYTH1 SLC6A18 CACNB1 RANBP3 AFF4 GNRHR ZMIZ2 BRD3OS GRIN1 TCF25 HMX1 TAF1D MNMIP1 TMEM167B KIDINS220 SUN3 GPX7 PCDHGC5 NCR1 RND3 HDAC11 MAGEC1 KAT6A GPR156 OGFOD2 FLT4 SLC6A8 ASXL3 OMG LAMC2 IQCF3 KLHDC7B PTGER1 HLA-E NRG1 EDEM1 ABCB7 AFF3 FTCD SCGN TMED8 CLEC5A TFF2 TCF3 GUSB B3GNT6 HSD17B2 PEG3 CASR SPNS3 PAGE1 MTARC1 VAMP1 HES6 AARSD1 CFAP298 UCP3 CDH26 TFDP3 C8orf76 TRIM10 MAP3K9 DDX46 STAT3 OCEL1 SLC29A3 SCRIB ITGA2B PRRC2A TTLL10 HS2ST1 MNX1 PAEP C11orf24 NUDT14 PAPPA2 DCBLD2 KLK15 NOX1 NOXA1 UCP1 F11R TPD52L2 SMC6 LRR1 ANXA11 AFG2B SYT7 TIGD5 BDKRB2 SNAPC5 GAL3ST1 RASGEF1A PTH2 PIAS1 NRIP2 HCN3 SCGB3A1 PGLYRP1 EDDM3A MRPS34 PADI1 SPRR4 CRNN NAP1L1 SQLE CD86 LRRC71 SACK1C PTPRC SMARCA2 SLC9A3 CILK1 CCNB2 EPHA10 SLC25A18 MTSS1 DEPDC1 H2AZ2 TSHR LARGE2 AFTPH DDX47 SSTR4 CA11 ATP5F1A PKLR FCAR SFRP5 SLC22A6 TP53 MAML3 RS1 CFAP58 TRIM25 DUSP26 ARPP19 LCOR DHFR PLSCR1 B4GALNT3 MTMR8 IKBKB ZFAND3 PEX26 PLEKHB1 SAMD4B RHPN2 PIP4K2B SPDEF PCGF2 GREB1 NHERF4 GNG13 SLC35D4 NRP2 HNRNPUL1 SS18 SLC27A2 AIRIM NDUFS1 SLC43A3 COL15A1 PTH2R GPR15LG ETV5 PAPOLA RAD21

Column: 41419_2023_5788_MOESM3_ESM.txt--Unnamed_411
Caption: on five independent GBM expression datasets for all the human TFs [33] (Supplementary Table **S2**)  Supplementary Table S2
Genes (281): CCN5 USP47 QKI DLG3 CDK4 KLHL11 LTBP4 ITIH1 CD58 MAPRE3 ZSCAN26 PPIP5K1 PDXK SLC6A5 HLA-DRA PCDHGC4 BICRAL SUZ12 CHKB NPC1L1 MYO18B ATG4D CRYGD ABCC5 ODAM CCL17 GARNL3 ACKR5 CCNB3 KCNIP1 PAFAH1B3 ARHGAP45 CRIP1 FGFR4 MAP4 SLC1A4 MATR3 HPX CACNA1A PAFAH2 IKBKG APOBEC3C AZIN1 CACNA1F CNOT4 SH2D6 TEC TSC22D3 AKTIP FUT1 GJB5 RP2 RNPEPL1 PIGV SCN10A ZNF710 IL6ST EDEM3 SLC4A1 HVCN1 TBC1D21 TUBA8 PRPF38A ITGB2 MOCS1 IL1RAPL2 ZFYVE9 HTN3 RMDN3 GPR45 MUC16 ARHGAP1 LPIN1 SLC38A5 AKAP8L ATP6V1H THEMIS2 MYO1F EHMT1 PRSS8 EDA2R OR2K2 CTPS1 CCNT2 LFNG NKAIN1 ELOVL1 ANPEP PLCXD2 CDKN2D YPEL4 ZC4H2 CD6 FTSJ1 NWD2 INSM2 SLC24A2 TFDP3 KMT2A ADAMTSL2 LYPD3 ETF1 ANKRD6 SIPA1L3 SARDH DDIT4 NCR2 EFNA5 CEP192 MIA KLHL29 F12 EPOR TYK2 MYH13 TOP2B RAX2 KRT82 SERPINH1 MYRF MACROH2A2 MKI67 SETD2 SLC35A2 OPA1 ADD1 DOCK7 LRP1 CNOT9 KLK8 KLHDC7B NEUROD4 NUP98 KIF20A FOXE3 NCR3 L3MBTL1 SCAMP1 IVD RIPOR1 NTNG2 SRD5A1 SERPING1 NPEPL1 ASTE1 STAG3 PPFIBP2 PLIN4 ASGR2 NFATC1 KHDRBS2 CCDC15 GPR12 FAM178B TRIM24 SGCA TEX28 SLC22A23 PTPRA TTN CRISP2 MTHFR TBXA2R SPTB PRSS2 PPP1CC FAM234B C3orf22 OR10H1 CTNND1 CCDC197 ACOD1 C21orf58 AVPR1A UBN1 HSPB3 DUSP3 ZNF34 LTA PTGER3 CCNE2 KCMF1 WFDC13 FGF18 CLDN23 TM4SF1 ARMC8 PPP4R4 H2AC25 SUV39H2 DCTN5 WNT5A MEGF9 PFAS MGRN1 COL11A2 BRI3 RPA1 ALG8 SAP30 DOCK8 MMP17 BEST2 LAMP2 TXNDC16 RNF133 ADM2 BMP8A MFGE8 TTC3 FXYD2 ICE2 KRT3 SLCO1B1 GPX5 SPTAN1 JADE1 TAGLN2 KIAA0319 CCNP NAP1L3 DLG4 FIP1L1 MROH2B ZBTB5 GPR32 ATRNL1 CNOT11 PSRC1 MPL CIMAP1A CDC27 CACNG5 SQLE NFKB1 EEPD1 OSGIN1 KLF16 COLEC10 SRGAP3 NFKB2 ERP44 GFRA3 MAP2K7 CRP DKK4 C17orf58 FADD VWA5B2 MPP3 RHD MACROH2A1 WFDC8 TAS2R3 RPL15 PRKG2 ACYP2 SLC12A4 C22orf31 GARIN5B PIEZO1 PAGE4 KIRREL1 UTP11 CDK10 WNT6 CTSG TRIM31 IL33R KCNQ4 NHERF4 MEIOB ARVCF C20orf204 PIK3R4 KIR3DL1 PRPSAP2 TSNAX CLDN1 MATN4 ADIG

Column: 41419_2023_5788_MOESM3_ESM.txt--Unnamed_412
Caption: on five independent GBM expression datasets for all the human TFs [33] (Supplementary Table **S2**)  Supplementary Table S2
Genes (270): UBA1 AGPAT2 HMGB1 SSTR1 FKBP3 SLC17A1 CHRNB2 MTO1 POGLUT2 RBAK C22orf31 CHRNA2 GGT1 TEAD3 ANKLE2 HS3ST1 MPPED1 GUCA2B NENF KLK3 PTMS HLA-DRB1 PTBP3 PARVB PEX16 NGB GAB3 MYRF FAM124A CENPI NEK9 FRK SLC18B1 WIZ ITGB1BP2 CEP250 MTCL2 GJC2 RIPK4 MCC FAM149B1 MSN ZNF212 NUDT11 CA10 ZNF592 HEMK1 PLEKHH3 SFTPD NR1I3 IQGAP1 MAT1A SPTBN5 IL1RN IPCEF1 TMEM184A C1orf105 ARR3 CXCL17 ACTL6A PHIP CLASP1 POU2AF2 CIDEC LRCH4 LAMA3 CAD KLK2 SMYD1 PML RTP3 PCDHA5 KCND3 FABP3 RIPK1 TFF1 SCRT1 CPNE7 CHRNA9 LYPD6B CAMKV STAT1 NEK10 TNFAIP2 IRS4 ZNF174 RRP1 NKX3-1 NOTCH1 SLC23A2 GNA11 ABHD8 CDC14A LHB MED9 SPATA46 KDM7A LGALS3BP CYTIP ESRP2 RHBDL1 RBM8A RC3H2 CIZ1 NUP85 STAT2 WFDC5 QKI TMPRSS6 SLC25A32 VPS72 HIPK1 ARHGAP1 PPP1R2C CPN1 IFI16 HUWE1 INPP5K CTRC AMMECR1L IPO7 GXYLT2 MLN LTF SMR3B RHOJ LIG1 HADHA NUAK1 PGLYRP1 ATAD3B KHNYN GRAP2 TMEM60 ZFPL1 RAD17 MCM4 ADCY1 ZNF683 PAPOLB EXOC3L2 TNFRSF13B WNT10B TRMT2A RFK CRX PTPN3 TMEM185A TRIP12 RHOD HTR2B SLIT1 SLC30A3 ZNF706 MAB21L4 MCTS1 OLFML2B FZD5 FOXH1 TTC13 NCDN ATAD2B OPN1SW HTR1B ANKRD23 MGAT1 PDE6A LPL CD300A CCN5 PYCARD R3HDM1 CAPN1 GTPBP8 AMPD1 ITIH3 ATP11B WDR59 SCN7A CHRNA4 PKD1 PDC SLC5A10 MMP11 ARHGAP44 LRCH2 MATN1 PURA NOP14 CDKN2C OXCT2 ADH6 BRMS1 PALB2 SEC24A CCIN CUL7 RASSF9 FBXL20 KCNA2 PTK6 DPEP2 INPP5J GPR173 ZNF215 SLURP1 AVPR1A MXRA8 LCMT1 MORC3 MAPK8IP3 WFIKKN1 DDHD1 NALF1 OR8B8 MTA2 KDM6A CEACAM1 SOX6 METTL9 CHRD MAP2K7 PSORS1C2 ADNP TNN MAPK11 APOM AQP6 TRAPPC9 GPR31 MIDEAS PEAR1 MYO18B BCKDK BMP2 GPBAR1 HIPK2 PPM1B CEP350 MRPL30 ARHGAP20 PNN KLF1 PHTF1 MFAP3 CAMSAP3 CACNB1 MSTN GALNT8 LFNG HMBOX1 BTF3L4 ILF3 LSG1 LRRC4C AMPD3 SLC5A9 GSPT1 MARCKS SLC25A22 SACK1A SCAPER SLC18A3 VIM ZNF276 EPM2A C10orf95 NCR1 ZFHX2 ABCG4

Column: 41419_2023_5788_MOESM3_ESM.txt--Unnamed_413
Caption: on five independent GBM expression datasets for all the human TFs [33] (Supplementary Table **S2**)  Supplementary Table S2
Genes (266): TENT5A U2SURP PDSS1 SCGB2A1 RLBP1 CARMIL3 KHDRBS2 IGSF9 SCP2D1 LRP10 MADD ITM2B FPGT SULT2A1 RHBDL2 F2 CCL13 C5orf22 IQCC EP400 SMC1B PLOD2 CORO7 MYO19 EIF3J TMEM207 LRRTM2 GPRASP3 PRDM14 FCRL2 YWHAQ OXCT1 IL22 USP49 MLXIPL DICER1 SHMT1 PDE4B SCNN1A TTF1 MC2R BCLAF1 PNKD CSTF2T ADAM9 LAMA4 C20orf144 SRC CFAP65 RNF214 B3GNT2 MED27 RPL7 SLC46A3 SLC35F3 SH3GL2 ST7 SH3BGRL3 AP5M1 PHLDB1 DUOXA1 CNTNAP2 NOX1 OPRK1 MYEOV SACK1F QTGAL ST8SIA2 PDCD1 CLDN14 ITGB4 WNT10A CCN2 POU5F1B FBXW11 SCAPER SLC6A11 ID4 TEX13A DACH2 GPR27 ST8SIA4 NR3C1 KCNA10 NEU3 TMEM222 KLK4 YIPF1 CELA3B PARVB RNF40 NF2 LTK AMZ1 WDR75 UPB1 TRPM5 FBXO9 SSTR3 DAW1 ALAS2 LPIN3 FSCN3 LSM4 HTN3 SLC5A1 CRYAA ZBED1 CD44 BAX MRNIP RUVBL2 RERE UPF3B TSSK2 COPZ2 IL5 SMARCA5 CYB561 ALG9 PGRMC2 LRRN1 TESK1 DOK6 MYO3A C8orf74 DNAH17 MAPK8 LHX5 SOCS2 NF1 MMD MGAT3 LGI1 GPR171 EEF1G NOX4 NOP14 MCFD2 CTNNA1 STPG2 KAT8 IL17RC ADAM19 SLAMF7 MXRA5 YIPF4 COPS9 FN1 GUK1 ATF5 SERBP1 PARD3B PIGM LYPD3 STOX2 ARMC5 MICA KLK2 NMBR HTR3A SGCD DGKE TRANK1 APOC3 CNGB1 MYH10 TSKS SPDEF STKLD1 VTN TAT SEC14L3 EXOC3L2 KCNH5 CCSAP PLPPR2 NGF SLC30A2 AQP5 KRT20 HHIPL2 DMAC2 ZMYM4 MS4A2 HOMER3 MCHR2 KLHL4 OVGP1 PLEKHA8 ZBTB33 USP5 FOXM1 ASCL1 INTS13 FASTKD3 TK2 ZNF821 MAGEE1 SLC25A22 TMEM214 RAB35 ZBTB44 ANXA2 TRIO RPRD1A SLAMF8 SLC22A1 LIPE LSM14B SEC61A2 METTL5 MAN1A1 MAPKAPK3 HADHA FUT4 PAPPA2 FOXI1 SFTPC MAPK10 ZNF281 DET1 TBX5 SV2B ANO9 SHTN1 ECI2 HAS2 SACK1E SMAD6 FSD1 CHPT1 SERPINB1 NUP160 LCMT2 KCNJ8 CSF1R CA7 CACNA1F KLHDC7B SYP CENPL CD59 KLHL22 FHDC1 MUC5B FSHB C1QA ZEB1 ASAH2B OR10A3 KLK10 TEC MUC2 WIZ COQ7 DMPK CDH18 FLT4 STX6 NCF2 PRKRIP1 ZNF625 SLC45A2 CNGA3 MOCS3

Column: 41419_2023_5788_MOESM3_ESM.txt--Unnamed_414
Caption: on five independent GBM expression datasets for all the human TFs [33] (Supplementary Table **S2**)  Supplementary Table S2
Genes (281): SPINK2 ZFPL1 GHRL ATP1B2 HNRNPA0 GAA FGD2 DNM3 OSBPL9 IL22RA1 ELP3 BICDL1 ADAD1 MGAT2 CAMKK2 P2RX6 NAAA MYADML2 TJP3 ZMYND15 NRP2 SMG6 ABCB8 AOAH ZNF496 KRT23 WDR48 PDILT TTR TWF1 IGL MST1R BSND SRSF2 RHOT1 ZNF287 CCL18 CLDN9 FBXO28 SLC38A6 DOK3 ODAPH SLC15A3 SPAM1 APOBEC2 ERAP1 RILP DNAJC5B ACLY MAN1A1 CD24 GTF2I HTR1B FETUB CARMIL3 LRRC37B ANKRD46 JRKL EPOR MYCN RNF215 ADAM18 FHIP2A TMUB1 NELFA SLC30A3 RARG KDM8 ACYP2 NOTCH3 KLF3 RASL11A FZD8 CCNT2 ALPG CCL23 BRD3OS LDAF1 MSR1 NLGN2 AHNAK SYNJ1 MTX2 PATJ KRT3 NRSN2 KLK12 INS ENOX1 CIMAP1A TOM1L2 SRD5A2 ASL SMIM7 FRMD6 ZNF428 MARVELD2 TSNARE1 CLASRP CPNE5 NEUROD4 MYO15A DOCK3 OTUB1 FBXO5 IDI2 TNFRSF1B NPAT FADD DNAI2 SCN5A EDEM2 TTLL3 SRPRB DTD2 INTS15 HMG20A NF1 NOX3 BTNL2 GPR32 ANKRA2 SLC34A1 FAAH SLC6A4 KLK13 CSRP3 WIPI2 NDC1 SLC12A5 NARS2 SERPING1 GMPPA MCUB SPN SELP TM9SF3 IFIT5 PNLIP SLC4A1 XRCC5 KCND3 CNTN3 KANSL3 MAN2A1 DEFA6 SREK1IP1 RBFOX2 SETD2 HGF GDF9 OR12D2 BLOC1S1 WAS LCN1 NSD2 NKX2-8 LPAR2 GPR31 CTSG MUC5B IQGAP1 KLHL22 STMN4 HTR3B TMEM225 LMOD3 APPBP2 CRYBB1 CYP2A7 QDPR SMOX SYTL2 FABP1 KCNQ1 RAX2 SLC17A9 PUM1 BFSP2 NPFF PCDHA6 B4GALT1 ARL10 CD53 LILRA1 RBMS1 HCFC1R1 CREBZF GADD45A AP1S2 SYNDIG1L CNIH4 MORC3 CDC23 INPPL1 PHOSPHO1 CEP78 GAPVD1 TGM2 SMARCA5 RNASE3 MASP2 FOXN1 ZFHX2 SARM1 RFC4 LAD1 GJC2 TES CPB2 CRCT1 ZNF253 PNPLA5 OR1F1 PEAK1 FUBP1 TPSG1 FAM170B ZNF442 CDH15 MTDH CD164 PERM1 PIK3R3 ZMYM4 ATL3 H1-1 GRHPR TUBD1 FTCD OSBP COMTD1 PDXP RECQL5 CD79A ABCC2 LHX3 DTNA MMP26 PARP16 SMYD1 PUS7L ISG20L2 NPEPL1 NIPAL3 C5AR2 ANAPC5 TXK B3GALT2 TIGD3 GAPDHS SMARCA4 VASH2 TSPYL2 BCAM TSSK1B APBA1 SLC39A1 NCR3 KCNC2 PTGFR ALG12 RRP8 ZNF143 FERMT1 CDC42EP2 UNC93A PLCXD2 TCAP FANCL TIAL1 GK2 SCN10A SBF1 SLC8A2 LYRM2 SEMA6B RPS27 TCF3 GGH PRR23E

Column: 41419_2023_5788_MOESM3_ESM.txt--Unnamed_415
Caption: on five independent GBM expression datasets for all the human TFs [33] (Supplementary Table **S2**)  Supplementary Table S2
Genes (270): CD99 CALD1 TNK1 PRSS1 CLCA2 IGBP1 DSEL NLRP12 PAX8 OR7C2 TJP3 MRPL41 UBE3B KIR2DL2 PTGFRN BCL11B SEMA4G ITGA2B BECN1 MYO7B PML B4GALT4 GUCY2C ISOC1 NR5A1 APOL5 SLC6A2 GPR135 EVC ALDOB SLC19A1 VPS29 AP2B1 SPMIP2 HTR4 NUP62 SLC12A4 SLC44A4 MYH9 MTMR8 PDCD2 TIMELESS EMC3 CUL3 ASB13 GFRA4 HAVCR2 KRT32 OR2H1 ANK1 CYLC1 HBM TGIF1 SLC8A3 CAV3 NLRP3 LILRA4 STRA6 CSNK1E ATAT1 DBF4B PPP6C POLR1B STING1 SMOC1 ZNF337 ZNF462 NPHS2 L1TD1 AVPR1A KLK11 RANBP17 LYLDT1 ZFR MPP1 SRSF3 TSPOAP1 IREB2 GPHA2 RPS9 UGT3A1 XPNPEP1 SH2D1A PPP1R37 SMC2 IVL GPR20 RPS6KA6 SMPD3 OTUB2 NCAM1 GSTM2 LIMS1 DLGAP2 RAB20 IL36A PFKFB1 OPRD1 ATP13A2 SH3BGRL2 TCF3 SLC48A1 VEGFC CIB2 ADGRB2 EML3 DDX52 ATPAF2 GPR132 NPPC SLC23A3 TBX19 FOXP3 DUSP9 DPYSL4 TPP1 PAX2 CTSB MGP KCNH4 SMPX TXLNG KCNH6 RAP1GAP DOCK9 ADAM20 SEMA4F SPOCK3 TPR LSS SP6 WDHD1 SFRP1 TFF2 SPTLC2 RASSF5 MUC5B EPO IKZF2 HS2ST1 DYRK4 YJU2 ZNF76 SMARCA5 PRM2 SYNGR1 SLC66A2 SMPDL3B EDN1 MTF1 AKAP1 UCN3 MSH6 SLC16A8 C1QB ABCG2 ILDR1 EPHA8 MORC3 NOL4 HAUS1 ECE2 TMEM95 STH KDR LIM2 CEP192 CEL RBPMS2 WFDC9 SCGB2A2 SARDH CDC5L ABCB10 IFIT5 CCL24 CACNB1 HAUS3 TCF25 TM4SF20 DDX4 ELK3 LILRB4 STEAP3 MICALL2 LIMD2 DNASE1L2 ADRA1D ZCCHC14 GARNL3 HRG PRRX1 CCNA2 RAI1 FBN1 KCNH5 SHPRH PDPK1 ARRDC2 FBXO24 E2F6 NF2 GTPBP10 UCP1 NAB1 ATAD5 MAPK13 FAF1 SERHL2 PRKAA2 CDHR5 MTSS2 HSPA8 PDGFRA NMUR1 BHLHE22 ZNF280C APOBEC2 LTBP4 KLK2 LPGAT1 SRPK2 BACH2 GPR15LG SFPQ PRMT8 ABHD6 PRPSAP2 EIF3G ZFAT RAE1 TMEM268 CRYBB3 MMP21 THOC2 ATXN2L ODAPH GKN2 S1PR4 C17orf78 NPPA MOSPD1 LRRC32 FHIP1A CDK17 UBE3A ZNF32 TRMU MMP14 PON1 CEP72 XPC CEMP1 DQX1 TUBA8 TMPRSS4 PPP4R4 GHDC PCBP4 GALP GALNT8 BPI HTR2B PABPC3 COL6A1 TMBIM6 KCTD13 PMFBP1 PLEKHG3 LY6G6C

Column: 41419_2023_5788_MOESM3_ESM.txt--Unnamed_416
Caption: on five independent GBM expression datasets for all the human TFs [33] (Supplementary Table **S2**)  Supplementary Table S2
Genes (275): RPS11 RRP1 SEC14L3 DLL1 STX10 NYAP1 NKAIN3 AKAP7 PRSS3 PIGR EPB41 TAS1R2 SIGIRR HIPK1 CLPP ZNF446 FAM90A1 MUC13 ARHGAP24 AMHR2 RECQL OR2K2 ESRRB GPX4 COL6A2 EFCAB14 TLE2 SLC35F6 SERPINA5 PLA2G2E RSPH14 BPIFB2 CDC42 RNF133 CNOT2 PSMD4 MTMR9 CASP2 PRDX6 SNCG SNTB1 NGLY1 CAPN7 LILRB4 C1QC FRS2 H1-5 RNF141 PER1 OR1G1 KRABD4 DSTYK SUN3 FSD1L DENR OR7A5 CCDC82 PTPRJ STRN ZNF74 OGFOD3 YBX1 ZDHHC17 CAND1 CCDC57 CES5A RAP2A DDX17 TERT GPR137 RBMX2 PPP1R12A SP100 CHRNB2 CRYGA TSEN34 TRAF1 ABCB11 NAGLU EFEMP2 SNTB2 USP12 RREB1 BMP2 SYNJ2 GRIK4 C2CD4B FN3K CREB3L1 TICAM1 KMT2C DLEC1 CFAP74 PAPOLG UBE2E2 VWA7 PXN CCNE1 SLC25A42 UGT2B28 SOX11 HYAL1 CNBD1 ETAA1 ELP3 CABYR YLPM1 CD58 CYBRD1 COX11 NFATC1 CEP76 CAMKV PCDHGA3 CYTH2 KCNH6 LIPF S100A7 EPPIN INVS EID2B LRCH2 PRKDC SUN5 KCNJ15 RICTOR UBXN6 SOCS4 MS4A2 ZBED4 CDKN2D CEP250 CIAO3 CCL8 TRIM29 LIPH HSF2 TACR2 CPN2 UBE2K RASAL3 UBFD1 OR2H2 PNLIP CIMAP3 TRIM26 HAUS8 ACY3 CARD11 ERBIN MUSK LRRN4 FBXO31 CPN1 ACTN1 TUBAL3 MAPK13 TRAPPC11 INO80B EED TIA1 ZNF44 SEMA3B RRP1B SERPINA2 TOX3 BICDL1 MRTFA ATF7IP2 OR12D3 TMF1 SERPINA9 ZFPL1 SBF1 FERMT3 STK32C NPVF UCN3 APOC1 GPBAR1 PPP2R5A FURIN DNAI4 SLC30A5 MUC2 AFF1 RBMXL2 VENTX RSPH6A ZCCHC7 SERPINA4 RAB11FIP5 POU5F1B PPP4R4 MMP17 PAFAH1B1 NRBF2 KLK5 VWDE DBT IRS4 EYA2 IL17C CTSH BEST2 P2RX6 TPSG1 SVEP1 IVD DSE COA6 PTPRD GAPDHS CPEB1 INSL3 NOS1 BAZ1A OBI1 CC2D1A IL13 SAG ADRA2C SLC22A8 JRK BPIFB1 LUC7L SDK2 PPIP5K1 FN1 MROH2A CHRNA4 NYX SYNGAP1 GPAA1 FNDC8 FBLN1 H2AZ1 BLK ZSCAN26 PROC PAX3 ADCY10 MYO16 SLC23A3 PLCB4 ALB DNHD1 ANKRA2 BCL10 HTR3A SEMA4G KSR1 IZUMO2 SERPINB3 PADI1 RPL4 UPK2 THAP3 MYOG MVK DEFB121 MTSS2 TRMT11 ARVCF MYBPC2 KRT33B FIP1L1 ALDOB PLXNA3 KLRB1 CTPS2 OARD1 SYNGR1 PSORS1C2 KCNC2

Column: 41419_2023_5788_MOESM3_ESM.txt--Unnamed_417
Caption: on five independent GBM expression datasets for all the human TFs [33] (Supplementary Table **S2**)  Supplementary Table S2
Genes (272): NEK9 MRM3 PVRIG TRPV5 PLXNC1 CCDC15 MAPK8IP2 TLL2 RRN3 ASF1A TAS1R2 DCUN1D4 CIMAP1D MRPL2 PYGM TINCR MGLL CDK13 HMGB4 KCNJ15 KCNK15 ZFYVE16 MED13 NCR2 TPRA1 CAPG GNG7 CRYGC TRAM2 DSTYK KLK10 TMCO1 YAP1 THUMPD1 SENP7 MYH14 SERTAD1 DOCK6 RALA PTPN21 C3orf22 DMBT1 ANKRD24 TMEM165 MAP3K12 TULP2 EDEM2 RRP1 NAE1 WDTC1 DBN1 TRHR NOTCH2 PNCK CYB5R4 NOX1 MLLT1 PDE11A HBE1 MBNL3 JARID2 BSND RSPH14 ZNF704 KRT2 TACR1 SRRT GRIN1 VIPR2 THAP2 FGFR4 ZNF766 B4GALNT3 GPHA2 STOML1 HES2 PROC ZSCAN1 GPSM2 PAK5 NOX3 KIF23 IMPA2 FBXO3 HSD3B7 UCP1 NETO1 C11orf16 GIMAP8 FCN1 GCFC2 LCN1 SPINK4 SPOCK1 TLR6 TACR2 SNRNP70 ARID4B ANTXR1 IQSEC3 NDOR1 C1R RAB40C IQGAP1 ABCG5 PTGES2 B3GNT4 BRSK1 RIPOR1 NDST1 C7orf33 MEX3B LMTK3 TKTL1 PLA2G2D SLC6A20 KIR3DL1 PALLD XPNPEP1 NOC3L PRR14 MYBPC3 LAIR1 YJU2 SPIN4 TMPRSS15 PLEKHG4B SERPINA6 EFR3B MBOAT2 KCNQ5 TELO2 CDT1 OR2F1 FAM47B OXR1 SBK1 MINDY1 PRPH2 FAH NRL TRMT9B GLDN DRP2 GATA2 ANKRD13A CCNB1 VOPP1 KRT31 ZNF415 FZR1 IVL POLA1 GATA3 RBFOX2 MYO9B MDGA1 TAS1R1 TBX2 PAX8 KRT38 LY6G6C UMOD UCK2 KCNC3 PLA2G3 SLC4A5 SYN3 APCS CTPS1 MTERF4 BORCS7 ZXDB SPATA31E1 EML2 LGALS1 SPMAP1 NMI CYP2S1 KRT12 ERBB2 PSMA5 CYLD SQSTM1 STRA6 ICA1 SOX1 ITGB1BP2 RBM22 ADAM15 PTPRG LY75 DIO2 DIABLO TSLP RALGAPA1 CDK5R1 MUC3B YIPF6 FCER2 SNX3 CACNA1G CD1C TBC1D5 LILRB3 MAP3K13 PLPPR2 CD93 HPS6 SPAM1 OR3A3 SLC1A1 HYAL1 OR7C1 COX6A2 RNF112 SLFN12 SCAMP2 OPN5 GP2 IL1A DDOST RIMS1 USP5 HYAL4 TRRAP SLC1A6 IL1R1 SMPD3 MTM1 PTPRB PCDH15 EXT1 ACTN1 KY CHRND TAF3 DOCK9 SYN2 CDON KNG1 FKBP1A SPTBN4 PVALB PGLYRP2 TAC1 SERPINA4 GOLGA2 HGFAC BUB3 FSCN3 TGDS MYBPC2 DUSP21 DDO UFM1 ALPI TCAF1 INTS3 POLR2L CNOT7 AVEN MAGOH MEAK7 GRIP1 SLC22A1 CHAC1 BTRC COG1 CAMKV SPTBN1 GK3

Column: 41419_2023_5788_MOESM3_ESM.txt--Unnamed_418
Caption: on five independent GBM expression datasets for all the human TFs [33] (Supplementary Table **S2**)  Supplementary Table S2
Genes (276): DRD2 AKAP8L NUP88 FGFR4 FUT6 LY6K SEC23A KRT32 FST LINS1 ACOT8 EI24 SRD5A2 CENPU HNMT PSMD10 PPFIA1 NEUROD4 GPR21 GLRA2 CERS2 CELF2 SAMHD1 ZNF93 PTCH1 ZNF600 PAN3 DGCR6L GARIN3 PPIL2 TRIP6 CCDC40 SLC22A9 PAQR5 APPBP2 HYAL4 SMCP IL1RN MYH8 NPHS2 SPTBN2 MUS81 MYL3 RNF39 SAMD10 ZNF324B DPH5 ITGA5 CYP2C9 PDX1 KLK4 ASCC1 TSTD2 EVI5L RNASEH2B MATR3 ADRB3 S100A11 OTX1 CNOT6 EEPD1 SPATS2 WSB2 PBX2 SNPH TRIM27 MST1 UTP25 EP400 TMED9 KREMEN2 RECQL5 SIX5 SERPINB10 VPS13B TSNARE1 AK5 CACNG5 PDZRN4 NR3C1 COL18A1 HTR4 ZNF208 CTNNA3 EDA TNFSF13 NPAS2 NR1I2 FUT7 CTSS SATB1 OR7A10 HPS4 C2 THBS1 RNF25 PHOX2A RTL6 ADM PDE4C PLA2G15 ZNF211 PIK3R5 UPK3A RIF1 RARRES1 RYR2 GCM1 SPATA3 PROZ GSTM1 KCNJ12 PTCRA PRKAR2B AGTR2 SERPINA6 FGFBP3 HTR1E XPO6 CD79A TIMM29 USP13 CARD14 RAD50 STK24 RNF181 DNAJC4 H1-7 FOXL2 KDM5B UNC45A MYBPC3 ADAM7 CDKN2AIP TCL1A KPNA6 RPF1 SHROOM2 NETO2 OLFML3 UBE3A ITGB6 MAP1A SLC4A1 LTB4R2 NLE1 PAIP1 ITPRID1 SPAG8 ACAP2 SEC24D RBBP5 TRAF4 RALGAPA1 NOTCH3 LYPD3 PAX4 NKAIN1 TNS1 WNT11 FAM170B RNF20 LMTK2 OR2H1 RPS6KA4 GK TBX10 KAZALD1 DTNBP1 IL1RAPL2 SOCS2 DEFB121 ILDR1 TSR1 FOLH1 IAPP P2RX6 TYR NHLH2 GML PRLH SFRP5 NHERF2 CSF2 LGALS3BP PCCA MAGEC3 CLU NEK10 ARIH2 AZU1 BCCIP MLF2 LGALS13 GLT8D1 PSG1 SRSF7 SPTLC1 HMX1 KIFC3 CHIA NUMA1 MAPKBP1 GCGR CD19 ZNF683 LAMA2 ZNF335 UNC5A SP100 WTAP ZBP1 TRPC1 WFDC1 CKAP2 HHIPL2 RGS12 ANKFY1 OR2J2 RUNX2 MAP4K3 THPO DHDH GPR12 SFTPB HLA-DOB GRIK3 PCDHA3 RPAIN CACNA1G GDPD3 DAP3 BLTP1 UNC93A KCNK3 CCDC88A PON1 EIF2S2 BNIP3 BDKRB1 HNF4A MTNR1B KLK7 NCDN KHDC1 MKRN1 PELI2 NTF3 MUSK MFSD6 DPPA2 ADGRB3 AKAP7 SLC11A1 BCHE CFI MCM4 APH1A ITSN2 BANF1 MAP2K3 ZNF468 TACSTD2 RAB40C MDGA1 FSCN2 ST7 CYP21A2 ZNF808 MT3 PPP1R9B GALNT13 TM4SF4 OAZ3 MTFR1 DEFB125

Column: 41419_2023_5788_MOESM3_ESM.txt--Unnamed_419
Caption: on five independent GBM expression datasets for all the human TFs [33] (Supplementary Table **S2**)  Supplementary Table S2
Genes (272): FBXL7 KCNK17 HS3ST6 MYOM1 GALNT15 KLK10 TNXB GGA3 BLTP3B AMPD1 MCM6 PACC1 PLG RPS2 NOA1 LIMD2 ZNF397 DRP2 C1orf35 TXNDC16 GNB4 NR5A1 IVL C5AR1 BCAN GPHA2 TIMM9 AQP3 ZNF75D GDF11 CREBBP ABHD6 TP53TG5 RRP36 SSTR1 SH3RF2 POLRMT RETREG2 ARID5B CYBA PEAK1 PDE6A EXOC7 CLEC2B NRP1 SYNJ1 HCAR1 KIFC2 FCGR1A PDK3 HOXC8 BIN3 NFKBID SCAMP1 CCL28 SIRT4 CYP11B2 PANX2 BSND POLR1B NXPH1 SWT1 GPR88 LRRC40 SERPINB13 DST HAP1 FASTKD2 NAGK APOC2 DDAH2 IL1RN FSHB AAAS WFIKKN1 SEMA3D CA1 ACTL6A GPATCH3 PRR14L FSTL4 APH1B DOP1A PRKD1 HSDL1 SEZ6L2 SPDEF MPHOSPH6 SPMIP3 HNF4A CHST14 PGP GPR135 HTR4 WFDC2 GBX2 KRT81 KHDRBS2 MUC2 NECTIN1 NHEJ1 SAXO1 CSNK1D DPYSL4 KCNK4 ALG5 CALU ADGRF1 FCAR ANKS4B KCNQ1 PURA MYL4 FBXO44 RETN SNCG RAP2A CEP76 ACLY BUB1 RAD51D DNAJC5G TSSK3 CD99 ADK PELI1 RSPRY1 ZNF320 CCDC59 GUCA2A MAP2K7 NGB LMNA ZNF700 DBH DOCK5 KLHL40 SPTBN2 CST8 UBLCP1 AKR7A3 CTSB CHAC1 MTSS1 CLINT1 PIGF DIS3 ITGB1 GCG XYLB HDDC2 CALB2 ZFP90 C8orf74 SHISA5 BORCS6 MTDH SCN1B PNMT CLK4 IGL PLXDC2 TOM1L2 DACT3 DERL3 CBLN2 RBM5 KLK2 UPK1A GSTT4 R3HDM2 PPP4R3B WSCD2 QDPR OR51E2 CISD2 OGFR MEN1 TIMELESS OR7A10 PGLYRP3 DUSP26 RPA1 LILRA2 ZFP37 MYH8 PQBP1 SCNN1G PFKFB1 FUT7 PLP2 TDRKH KREMEN2 ATP6V0A2 STAR RUNX1 BARHL1 LEF1 OR8B8 CCDC13 ICOS DNAJC16 ALDH7A1 DDX18 TRA2A DIO1 LAMA4 CRACR2B QTRT2 KDM4A ISOC2 PSD CLTB AP4S1 GPR27 UBXN1 SLF2 INO80D GLRA2 PCDHA6 OSBPL7 SUPT20H ASGR2 THTPA IL10RA APCS NTF3 TMEM184B UBE2A MYBPC2 KLHL24 BLTP1 OASL POU6F1 ZNF440 GIMAP1 SLC11A1 GSTA3 TGM6 DCPH1 RXFP3 EFEMP2 TCF3 RPGRIP1L KBTBD6 ADPRH TIMM29 PRKAB2 CACNB4 PNMA2 DAPP1 TSSC4 DYRK2 SPMAP2 AKAP17A MARCKS PAIP1 WDR27 ABO P2RY6 KIAA1614 FEM1C AVP LY6D ARHGDIA TTI2 TBX6 UBE3D ADRA2B P2RX1 GK5 BICDL2

Column: 41419_2023_5788_MOESM3_ESM.txt--Unnamed_420
Caption: on five independent GBM expression datasets for all the human TFs [33] (Supplementary Table **S2**)  Supplementary Table S2
Genes (278): RUSC2 ARHGEF16 KLK13 TMEM67 PLEKHA6 BTBD9 GARRE1 TBXA2R N4BP1 HES6 LONRF3 CYP27C1 STAU1 OPRPN KYNU TNK2 SERPINC1 IFNA2 AMN MYOC PDE4A PAGR1 RGR PJA1 FAM222B RTL3 SPN ZNF420 AQP9 WDCP VEZF1 LANCL2 ERBB3 FABP1 KIAA1586 S100A5 KRT81 FUT5 KMT5B BSPRY BAZ2A INHBA NRG1 SORL1 KCNG3 TRIM40 ERN2 ABI2 SNAPC5 RNF40 KRT2 TMEM95 IL4 PAOX PRR14 CCL2 TFPT SLC17A7 ANGPTL3 EPHA6 ATOH8 ALDH1B1 TYROBP PEG10 ANKRD1 PHF6 KLK14 GRAP2 TFF2 DNASE1L1 TPSG1 VN1R2 GTF2A1 MIB1 CEP350 MAB21L4 ITPR3 ZC3H7B LYPLA1 MEF2D FZD5 OSTC SGCB GPR78 HNF1A HOXD13 OGFOD3 ADRA2C B4GALNT1 ZFR2 CPD CCDC13 GLRX2 SHD COQ2 CST1 LIPE FGF6 MLN ELOA2 RBBP6 ANXA1 SSTR2 SYT2 DPP9 EFNA5 GTF3C2 ARPP21 ZNF770 SASS6 EP300 TRIM56 UPK2 LOXL2 KCNQ2 OR7C1 AKAP8L PRPH2 STPG2 OXT GJA10 RECQL TMEM40 MDFI MBIP MGAT2 RAP2C LSM5 FUT1 APOOL STAT3 PCMTD2 LBR GARNL3 SLC34A3 SHPRH MYD88 RBFA SMARCA5 IL27RA HSF4 PYY INTS5 SPOCD1 THRA CNTNAP1 GNAS CLEC4M BCL2L11 GDAP1L1 C1QTNF7 ICOSLG NDRG2 NRL RIN3 MEX3C TXN GIMAP4 HFE RMI1 TTLL10 MDGA1 RPAIN PML LAMB1 RFC5 IQCF2 CRACDL GRIN1 DLD C19orf44 FAM110B SPACA1 SSTR1 PRDX3 CSGALNACT2 DRG2 HEMGN MAN1C1 FGFR1 CYP2C9 FSCN3 CASQ2 BARHL1 MMACHC FAM174A CDC50A MYO1E PHF8 MED28 SERPINB3 ODF4 CASS4 ARB2A GRIN2B COL14A1 SSTR5 SPAG6 CCNB1 VPS36 OR2W1 MUC3A CKAP2 REX1BD RAD51AP1 FCHSD2 DGCR2 HDAC5 GUCA2A MYBPC3 MUC3B EPN2 EXOC3L2 SEC14L2 COX6A2 SGPL1 CPLANE2 DHRS7C ACKR5 ERBB4 CXCR5 ZNF428 APOC3 TRA HSD17B12 ADAMTS13 PDE1B SRPK2 PVALB SAMD1 MCM8 ALPG SLC25A47 ADRB1 SFTPD GUCY1B1 DVL2 ZNF33B TNP2 RNF8 CDC40 PCDHGA3 ASCL1 DIO3 APOA1 NAMPT SYNGR4 ARFIP1 LAG3 IL12A APOF BHLHE40 ELL2 JAK3 SOX4 CDH16 BET1L KCNA6 BSND LPCAT4 PIM1 SLC25A22 AMELY NKAIN1 PGC CNNM1 ISX CCL19 SLC6A17 CALML6 SNRK ZMIZ1 NBN PPP1R3F MBNL1 NR6A1 ETS2 CIB3

Column: 41419_2023_5788_MOESM3_ESM.txt--Unnamed_421
Caption: on five independent GBM expression datasets for all the human TFs [33] (Supplementary Table **S2**)  Supplementary Table S2
Genes (269): KHDC3L PDE11A OR12D2 QDPR GABRR1 VDR NTSR1 OTOR GPN3 RAB1B ELOA BCKDHB VSTM4 CDH5 PKP2 RPS10 RP9 DLGAP5 ZNF577 SHANK3 NCAPG2 PGAP4 IL5RA AP1AR DHRS2 EML2 PIGT GRIPAP1 TLL2 DDC HTR7 MTUS2 HNRNPUL1 SH2D3A NAPB STMN1 GJC2 CABP4 SCGB2A2 CROCC MED29 COL4A4 ARMC6 TP53 FLT3 MYO15B DIO1 TNFRSF10B UAP1L1 SUPT5H HCRTR2 STIM2 OSM SERPIND1 RPS6KB1 TIMP2 MTMR7 RCOR3 COX19 SIRPG AAAS DLGAP3 PPP2R5C TCEAL4 ACP2 FHIP1A SLC1A5 TLX3 PSMD4 TNFAIP8 C2CD5 ATP4B P2RY2 DNA2 PRR23E SYPL1 ZFP14 TSPAN6 PAQR5 LILRA6 CFAP74 IFITM1 TUT1 KRT82 TNFRSF8 B3GNT4 UBE2A C1QTNF7 TRIM54 OPRL1 E2F4 ARHGEF16 ASF1A MAP2K3 ZNF556 NFATC1 MOB4 BMP7 POLL MAPK15 PALB2 ATP6V1E2 SLC39A13 ABCC10 STK11 KRT32 SAR1B COL26A1 IKBKE HOXB13 LARGE1 NAMPT STYK1 DRD2 MRPS18C MYH9 IRF5 CARD14 NCR1 MYCBP2 SLC34A1 KDM4B SULT2B1 MRC2 JRK ZNF599 ADD2 CCNP NOTCH2 HNRNPH3 GSG1 RGS4 MYRF ITGAM ZSCAN26 POMK SMURF1 WNT2 PIGR TEX55 OR2H1 DUT BCAP31 ONECUT1 ANGPTL3 NAAA RIF1 SELENON GATA1 MYL3 CRTAC1 WTAP P2RY4 FUT2 SSTR2 SEMA3B MUS81 MYCN RHAG MEIOB LRIT1 PLOD3 WDR59 AARSD1 LAMB2 SLC35C1 UBTD1 SPTB KDM5C PGBDF CSMD1 PIK3CD NPAT ATL1 CD5 MAGOH RAB26 TCL1A TAAR5 OLIG2 C1orf115 GLP1R IL1RAPL1 ZNF227 GID4 HAS2 KDM8 ALYREF EPS8L1 UBE2I SPDEF SUCLG2 PRAP1 PTPN12 ESR1 PCDHA10 KHDRBS2 STAR PHF6 PLCH2 CST5 IFNA2 MRFAP1 DCTN1 MYO1C ARFGEF3 LGALS13 SH3BP2 SCGB1D1 ARMC7 TUBA4B PML TSGA13 CCL23 NAP1L5 AP3B2 SNAP91 PSG1 PSD PLEKHH3 TBX10 ACOX2 FLII DOCK9 SLC25A42 STAB2 WDR37 KRT85 DSC3 PVRIG SEPTIN4 ASB12 PRRX2 DENND2D FOSL2 SLC43A3 KLK15 EPHA8 FIZ1 SMARCA2 SLC24A1 BIRC3 RALB NOLC1 FATE1 GAPVD1 UPK1B RHOT1 NRG1 MUC4 WDR47 PAK1IP1 ATP6V0E1 UPB1 NOS2 TCEA3 SHISAL2A PDCD5 CST8 FANCM ZC3H7A SHPK CHD7 HMG20B HPSE BCL7A FXR2 RSL24D1 CCKBR

Column: 41419_2023_5788_MOESM3_ESM.txt--Unnamed_422
Caption: on five independent GBM expression datasets for all the human TFs [33] (Supplementary Table **S2**)  Supplementary Table S2
Genes (270): FAXDC2 CYP3A7 USF3 GNB1L TDO2 C3orf18 MMP19 SLC17A4 HCFC1R1 NFATC1 BMP8A SLC25A36 GAGE1 IFNA8 RPS6KB1 ABCD3 CHRNA4 NYX TCL1B TWF1 KLK5 EFEMP1 IKZF2 CDKL2 STPG2 TNNT1 SLC19A1 CYP2A6 GDF11 FGA ANO3 GPR135 ODAM SPTBN4 CYP2D6 IL1RAP AKR1E2 ABCC5 SH2D6 ZNF607 TRIM48 PTPN1 TMEM140 RGS6 KDM6A CIDEA TM6SF2 RAB32 MAST2 ARCN1 ZNF30 CD22 ESPNL PAIP2 PALB2 PTGER3 FTSJ1 HMG20B MYO3A SERPINB13 HABP2 KIAA1586 ZNF512 ALDOB CHRM4 FUT7 CEACAM1 RPL38 CELA3B MUC5AC SPMIP5 HILPDA SEC31B RAPGEF3 OR2L2 NRL DIO3 STAG2 RAB3A SMAD4 NCR2 DQX1 CTTNBP2NL VIPR2 GARIN6 PELI1 ZNF598 AGER SLC25A22 BLTP1 VPS13D P2RX1 DCAF10 SOCS3 MIER2 SLC24A1 MBD4 ZNF706 RDH16 NMI MS4A12 PLCG1 LAMC1 PSME3IP1 NEK1 PNO1 R3HDM4 BAP1 CCDC70 CRTAC1 P2RY11 SENP7 LRCH4 CGREF1 L1CAM LAGE3 AVPR1B ONECUT3 SCGB2A2 FHOD3 LANCL1 CRYGN TMEM14A ZNF569 PDE4B RASSF4 MMP25 GLRA2 FBXO38 IL21 VPS33B C10orf95 PRB3 ADIG CAPNS2 KRT36 GUCY2F AMDHD2 NXPE1 IGFBP7 PDCD1 C2orf81 PDGFRB CXCL17 SLC26A1 STAB1 SUPV3L1 ABCB6 PCDHB14 ACSM5 METTL13 WNT11 SHANK2 BRAP EPB41L1 FUT3 MTERF1 CST7 ZNF605 SERPINA7 LGR6 KCND3 PRDM10 SUOX PDE4C FERMT2 FZD5 CPLANE2 GNA15 BRMS1L ZCCHC18 STXBP1 RAB22A TMEM259 TAPT1 PABPN1 BUD31 SNAI1 RAP1GAP PAFAH1B3 MACO1 PIK3R5 CTRC ADGRF1 OPN1SW GJB5 SCARB1 NGF PNPLA2 AFF2 EMP1 CACNA1I FHIP1B NMUR2 GTF2I ZC4H2 LRIG2 CSF2 DISP3 RTKN MAPKAPK2 DBF4 ANKRD34A CREBZF APLP2 GFRA3 SNX2 CCDC59 KCNA2 KAT5 NBEA CCDC149 GNL3 KRT73 ZBED3 APOA1 ZWILCH PPP1R12A RAD1 ACP4 ECT2 BTN3A3 PLEC FPR2 SQSTM1 RARS1 ANO9 MAN1C1 MRTFA HIC2 FMNL1 LMAN1L PTGS2 TCF12 VCAM1 PIK3C3 SPINK4 PTDSS2 GALNT7 TACR2 LYG2 FMR1 TSNARE1 SLC13A2 EFCC1 PITPNM1 KRABD4 PAICS GNB3 TSGA13 LBX1 SPDEF ACAP2 CSN3 CLDN3 ATP2C2 ITFG2 ZMAT5 CDK5 TMCO6 SFRP1 NIN ZNF765 LGALS9 NIBAN3 WDR33 RGS7 PRPF40A SLC12A3 RRP8

Column: 41419_2023_5788_MOESM3_ESM.txt--Unnamed_423
Caption: on five independent GBM expression datasets for all the human TFs [33] (Supplementary Table **S2**)  Supplementary Table S2
Genes (261): TRIML1 SOAT2 NME3 KDM2B C1orf115 DCAF4 KCNAB3 HNF1A KLRF1 NECAB1 VAMP4 ATP2A2 MAST2 ESRRB FLT4 LMF1 SPINT3 CELF3 PKP3 PRPF4 ARRDC1 TM7SF2 SVEP1 SLC22A8 ZNF766 C5AR1 SLC25A22 WDR27 CASP10 RAP1GAP TSHZ1 TRIM61 YLPM1 WNT11 CLTB CA13 CIDEA PDE4DIP B3GNT4 PDIK1L PPP1R16A RIOK3 LIMA1 CSH1 STXBP6 AKAP7 MAST1 APH1A MAP3K9 ICA1 MYOD1 ELOVL7 MAP2K5 FANCI PACSIN3 ZNF440 SLC11A1 GLP1R EEF1AKMT2 RNF11 FASTKD5 TNFRSF25 PHYHIPL TCF3 PDE6A AGAP2 HEBP1 SH3BGRL3 FAM76A ANKRD49 TDRD3 P2RY2 JPH3 CTRL ABCC8 SIGLEC15 CDH16 ITPR3 KLF16 ATP6V0A1 LRRC27 ZNF529 BAG5 C1orf54 S100A2 IFNB1 RDH16 VIPR1 TMEM176A SPMIP2 MPZL1 BNIP2 CRYBA1 AVPR2 RMI1 ABL2 HGS TEAD3 SCN3A GPR26 QSOX1 TRPA1 ALPP NCR3 NRF1 CST8 SOX2 CIMAP1A CDC5L RTBDN GP9 AMZ1 TRPM2 SPX RRM1 CCDC38 NUMBL PLPPR5 VWA5B2 PSTPIP2 JCHAIN ARHGEF3 LTK ADAMTSL4 PATZ1 SLC7A9 NPR3 FXYD3 ADM2 SLC22A24 CD209 APOL1 PCBP3 HLTF HOXB1 RPS6KA5 MICU3 IL2RG NHLH1 NOL7 STKLD1 LCK CALY AHCYL2 WSCD2 DNAJB12 BASP1 DCAF13 GNL1 ATP11A STK32C TNNT2 UPF2 LPAR3 DCTD CDH15 KRT12 HAS1 MYO7A SSX1 FUNDC2 RBM20 SSTR3 CD1A CDK2AP2 SMYD1 PMEL SMG7 SCN10A CDIN1 CDC20 MUC6 RECQL5 NENF SLC46A2 HIVEP3 ANXA4 CACNG6 PECAM1 RAE1 INS HCK ZC3H7B C4orf46 SIGMAR1 H1-7 CBARP BDP1 PCGF2 SLC38A3 ROS1 LCLAT1 FRMD1 ISCU ESR2 C1orf159 ABCA2 VARS2 PCDHGC3 NIPAL2 PRPF38A VIM NISCH KRT83 RABGAP1 PKP1 CAAP1 GUCA1B C4BPB PCK2 IGF2R PGK2 ZNF134 CYP3A4 ASH2L PLAAT2 ABCC2 POU2AF2 NKAIN1 C8orf74 PAK6 PTPN12 MINDY3 SCOC KYAT3 SLC12A4 ARMCX3 TRIM42 OR10A5 KLHL35 CCDC174 SMCP CD1E MRPL52 TNFRSF13C POM121L2 HPGD TCAF1 CRBN POLR3B DLX6 LDLRAP1 GK2 OR2K2 TEX13B IKZF3 GMFB DYRK2 DGKE HES6 HTR6 MS4A3 ILDR1 MTMR1 GJD2 ARHGEF4 AMELY ARF6 MYH14 HSPA4 OR10C1

Column: 41419_2023_5788_MOESM3_ESM.txt--Unnamed_424
Caption: on five independent GBM expression datasets for all the human TFs [33] (Supplementary Table **S2**)  Supplementary Table S2
Genes (268): LCP1 TRIM11 AGFG2 RDH12 PKP3 C1orf174 KRT86 THAP3 GUCA2B C11orf86 RDH5 MAF KLHL23 KLHL31 ICOSLG KMO LTBP3 SLC7A7 SPART GBX2 HSPA6 ECSIT SERHL2 SCARA5 ZNF765 GHRHR SNORC CHRNG CALHM2 FARSA MIXL1 SH3BP1 ZCWPW1 RIBC2 IFNG RNF38 ENSA DBF4B KIR3DL3 TG NDST3 COA5 MXRA8 METTL27 FCGR2C WRNIP1 GLOD4 RNF169 MTF2 SGIP1 SGSM3 CARD10 RFX7 RIPPLY2 OPN5 PPP2R5D HGS RHBG TBXA2R MEOX2 GM2A CFAP20 ROBO4 TRIML2 LCOR UBXN8 GRIN2B ALDOB TTC39A TGFB1I1 ANGPTL7 ARHGAP25 CDHR5 ZBTB7A TSPYL5 TESK1 AP1G2 IGSF8 FEM1A ITPRIP PRPF3 HDAC10 LCE3D TRPS1 LTB RTKN ZNF300 SUV39H2 ZNF444 LCN1 PRKACG IL17A SPTBN4 RASGRF1 SLFNL1 KCNV1 PLAU ATF2 TMEM123 TNFRSF10B MAPK13 PDE7B LHX3 GPT KIF14 SLC13A2 NR4A3 ETV4 MED28 DEDD HIKESHI NSF TAL1 OGA SHQ1 VAMP1 CALCA BLOC1S5 UBE3B ALKBH1 KDM2B CD151 ADGRA3 SPACA4 RYK SACK1H CBX2 KHDRBS2 DEF6 OR11A1 SOX1 MAP4K1 EPB41L1 CD1B FZD8 CD2AP APOBEC2 CIAO1 MIOX KCND3 INSL3 LILRB3 SMAP1 MILR1 CASR MLXIP ATPAF2 CBR4 GABRA6 AQP8 KCNJ5 THAP11 NCLN NT5C PCK2 KCNK4 HMGCS2 POFUT2 RIC3 ZNF700 PCSK7 DPPA5 DKK4 GP9 CACNA2D2 FAM117A MGME1 GUCY2C SMAD6 PRIM1 IFRD1 SLC26A9 IL10 KCNB2 RYR2 PATZ1 KCTD3 KCNJ4 IFNB1 USP26 GPATCH3 TNP1 FTCD PFKFB1 AIF1 NOD2 TBX6 DNAJC27 NLRP10 FIP1L1 PGR PYGO1 ITGB1 CFAP298 CCDC88B SDC4 RRBP1 NUP88 AMELY PDLIM7 MUC5AC SIAH1 VPREB3 PCDHGA1 NECTIN1 MEF2C PADI3 ZAN TNS1 CDH16 FEZ1 DMC1 TOR1A CPAP ARG1 SIX2 OR10H3 SLC35G2 ULK2 ADGRB3 JRK RNLS ZSCAN26 FRMPD1 ZNF451 MUC2 HTR3A SERPINB4 TTBK2 MYOZ1 GLRA3 SLCO2B1 JHY B4GALNT3 FAM186A PRG2 SERPINA1 UGDH SLC24A3 BTF3 GPRASP1 PDZD7 PNLDC1 OXT KCNH7 RASGEF1B FOXP2 PBOV1 ZNF609 POU2F2 YOD1 MAP2K6 SSX5 NET1 GALNT17 ZNF143 ZYX CXCR6 TLN1 MAGEA8 AMPD3 EPB41 DRD2 RNF167 LYPLA1 ZNF672 AVPR2 TLNRD1
